Gene lists read by software from the paper's tables and supplementary files (Rummagene). Names were converted to human gene symbols, whatever the organism studied; row order is not kept.

Genes (556): TMED10, MCAM, INSL5, SGCA, GSN, NCAN, CD59, SCG2, PPBP, CHGA, CYP2S1, AMBP, MUCL1, BIN1, TAC3, CCK, COL6A3, ADGRV1, DUOX1, CTSF, COL3A1, PIGU, DSG2, FCN2, SYCN, AGFG1, ALB, IDS, COL1A1, SPP1, PRADC1, SCGB1D2, DHRS7C, SRGN, TH, C1QTNF4, ARSB, ICA1, PAPPA2, POSTN, NRXN1, NELL2, SCGB3A1, TBC1D8, ANGPTL2, MMP10, LEFTY2, ZG16, PAPPA, STAB1, PGLYRP1, SELENOP, FBLN2, TSPAN7, UGT1A10, SELENOT, EGFR, PRCP, PNLIP, PRAP1, FCER1G, CPAMD8, PDZK1IP1, MELTF, C16orf89, CXCL12, QPCT, AMY2A, ICAM1, OLFML3, NRP1, HRG, TNC, C2, FGF19, GDF10, TMEM63A, LY6K, CES1, SLIT1, AGR3, SPINT1, TTR, PDGFRA, FXYD3, SAA1, CPN2, GUCA2A, AHCYL1, SST, C1RL, SIRPG, CNTN1, CGREF1, PTPRN2, PTX3, CPB1, CPXM2, ASAH1, SRPX, VIP, MAN2B1, CUBN, ARSL, GZMH, PAM, IGK, POGLUT2, MMP9, DCN, PLOD3, SERPINA7, LAMB1, GRIN1, CA4, CHADL, BCAN, MATN3, POFUT2, WNT5B, SELENOM, EMILIN2, SIRPB1, PDIA4, CFHR5, CADM4, ACHE, CST6, PGC, IGFBP1, CPA2, GPX7, PZP, HLA-DPB1, PRKCSH, SFTPA1, SHISA7, TGFBI, TPSAB1, IL4I1, SERPIND1, UGGT1, A2M, EPHA1, SIDT2, BSG, GC, SPARCL1, ITGA2B, NUP210, DNAJB11, FBN2, MIA3, GH2, FKBP7, CHID1, LRP5, HPX, SERPINI1, CTRB2, DNASE1, KRT3, SCG5, COL4A6, GPC5, ITGB2, COL1A2, APOD, OS9, DPEP2, FAM180B, MYDGF, PF4, MZB1, CFI, FOLR2, CNTFR, CRTAP, COL6A2, CNPY4, ACACB, TAPBP, CD14, EPX, NECTIN4, UCN3, MPZ, CBLN1, TGFB1, GREM1, RARRES2, IGFALS, CLU, PNLIPRP1, CBLN4, SLAMF1, SUMF1, ADGRB2, JMJD8, BTN2A2, CTSA, SPACA3, CLGN, NUCB1, LAMA4, FGA, DDR1, GRIA4, RETSAT, CPD, HTRA3, PTPRD, SERPINF1, ITIH4, CDH13, POGLUT1, PLA2G12B, P4HA2, LOXL1, PTGS1, C1QB, ACP5, SDK2, VGF, PTPRA, LRP2, NT5E, RCN3, AGER, LRRC32, SERPING1, SFTPA2, MOXD1, CD55, CHAD, CELA3B, FKBP9, LIME1, GLB1, COL18A1, TPSB2, CCDC47, PECAM1, ERO1A, CDH10, SEMA4C, ITIH3, CARTPT, SERPINA11, C8A, C5, APOB, LGALS3BP, PXDN, COL2A1, FUCA2, SDF2, MMP7, SDF2L1, FCGBP, MGP, CLEC18C, PSAP, CRISP2, MST1, INSL3, P3H3, FKBP14, CTSO, NPC2, SERPINA1, PVR, COL21A1, FBLN5, EMC1, CALR, CD300LF, TMEM165, ENDOU, MFGE8, NUCB2, PRF1, DAG1, ADGRG1, NTS, COL16A1, ERN1, ACE, PPT1, PLA2G15, PRSS1, ITGB7, AGR2, OLFM4, MAMDC2, EBI3, FBLN1, TNXB, SRL, NPNT, HP, ADGRG6, LTF, MAGT1, LCN2, CYP3A5, EPHB4, SEMG2, CLEC18B, MTTP, BST1, IL2RB, HAPLN1, CDH1, SIGLEC1, HTRA4, ILDR2, LTBP1, PENK, CD300A, CFHR2, DDOST, LAMA2, SEL1L, SIRPA, ZG16B, LRG1, DEFA5, LAMB3, PNLIPRP2, PRTN3, HLA-A, DNAJB9, HGF, GGH, DPEP3, CYP2A7, MUC19, CEL, PGLYRP2, NTRK2, VWF, INHA, FGG, GHDC, IGL, HHIPL1, PTPRO, GABBR1, CD22, LYNX1, IL1R1, COL6A5, TOR2A, GP9, DPT, APOC2, AZGP1, APOA4, GPX3, CSF1R, LOC102724971, GRM2, CST2, AMY2B, PRSS58, ACE2, CLUL1, CRH, LIPF, SCARF1, SEMA4B, CYP2C9, CTSB, FUT1, MEP1A, APOA2, DNASE2, PTPRJ, CFH, RPN2, PCSK1N, TMT1B, SMPDL3B, CR1, DHRS9, CHI3L1, PLTP, MUC1, CR2, FMOD, CXADR, TAC1, ITGB4, ACR, REG1B, LBP, IGF2, MUC5AC, LRPAP1, CTSE, APOF, TTYH1, PTGIS, PIP, CD99, GM2A, AEBP1, CTRC, PRG3, PLOD1, CPN1, POFUT4, NDNF, GH1, HLA-B, TMX1, NAAA, CFHR1, HAPLN3, IGFBP5, FSTL1, AOAH, LCN1, AHSG, LAMC2, GAL, CNTNAP1, PIGT, CANX, THBS2, APOA1, GUSB, EPHA4, ITIH5, FCN1, NPTX1, HEPH, UGT1A9, CXCL13, GDF15, DEFA3, CASQ1, FCGRT, CNTNAP2, EMILIN3, PI16, RAF1, CTSZ, ISLR, PIGK, ERAP1, GP2, CD177, FSTL5, IZUMO4, HLA-C, CXCL17, MATN4, GANAB, RNASE3, MAN2B2, HLA-DQA1, INHBC, RNASE6, AOC1, FREM1, CTSG, A2ML1, FSTL4, DCD, DHH, ZPBP2, DMKN, BTN3A1, ENG, MMP2, PEBP4, CADM3, NID2, SFTPB, TREH, C1S, ACAN, CP, SERPINH1, SSR4, ADAM12, UGT2A1, CREG1, GLIPR1L1, ISLR2, NRXN3, ADAM10, NFASC, LUM, SMIM24, VWA1, INHBE, CD4, CYP2W1, CHL1, EFEMP1, MEGF6, PPY, MYOC, TMED2, PLXNA3, HSPG2, OGN, CRTAC1, PPT2, UGT1A8, ERP27, DEFA6, PODXL2, MUC5B, THSD4, H6PD, AZU1, C1QTNF3, PRELP, CPM, THBS4, PRSS2, IGFBP6, PSG3, REG3G, DNASE1L3, FGB, APOC3, LRP1, CD84, PLBD1, PTK7, REG4, PTGDS, TPST2, ITGAM, PDILT, SOD3, MMP3, MANBA, HAPLN2, SERPINI2, HEXA, LYZ, FUCA1, SMR3B, CCL5, UGT3A1, PPIB, APOE, PLOD2, NECTIN2, RBP4
Column: Table_4.XLSX-Supplementary_Table_4-Unnamed_1
Caption: more than one unique peptide in the data sets of ProteomicsDB and EBI/NCBI/NIST, respectively (**Supplementary Table 4**)  Click here for additional data file

Genes (1015): LEFTY2, PGLYRP3, PLAT, BPIFB2, IL4, AGRN, CARTPT, EPPIN, HRG, WNT2, GH1, JCHAIN, SVEP1, C1QTNF8, INSL4, IL18BP, CXCL13, SAA4, TNFRSF11B, OSCAR, SSC5D, DCN, APOH, ANGPT2, ECM1, CR1L, DEFA4, PRH1, SEMA3A, BDNF, NOTUM, ACAN, NELL1, FBLN5, HYAL1, PAPPA2, FGF8, MASP2, MZB1, PDGFB, MGP, LTBP4, CILP, PLTP, SCG3, REN, CCL18, IGFL3, MYOC, MUCL1, FBN1, IL12A, LPO, LOX, DPT, IL12B, CCL21, FGFBP2, PAMR1, PROK2, CPA1, CNDP1, SPINK5, HABP2, TIMP3, ADAMTS13, BGN, DEFB114, CCL24, RBP4, LGALS3BP, POMC, CRHBP, CHRD, BPI, SELENOP, GPX3, ADCYAP1, TCN2, PAPPA, FSTL1, ADPGK, NPPA, C6, C4B_2, ITIH2, CCL28, GPX7, COL26A1, SHBG, LAMB3, INHBA, SFTPA1, OLFM4, CFD, TCN1, C8B, FGF18, FGF19, WFDC9, COL6A6, PON1, LAMB2, PSAP, SOD3, PRG4, CRISP3, RSPO4, REG3G, PAEP, GZMK, IFNA2, WNT4, PLAC9, KLK11, CSH2, MEPE, AOC1, COL4A4, ADAMDEC1, IFNA7, DEFB4A, IFNA1, PSG1, CFHR4, AMBP, PRSS22, F7, CRISP2, MMP7, CFHR5, ENPP2, CLPS, CCBE1, COL11A2, UCN, DKK3, RELN, F13B, PRADC1, PXDN, COL5A3, ASIP, C8A, COL10A1, TGFB3, PDGFD, CCL20, SCG2, ADAMTSL1, PXDNL, IGFL1, AGRP, C1QB, COL6A1, TNXB, IL23A, GAST, XCL1, SCGB1D1, SCGB1A1, CCK, PCOLCE, DCD, CHGB, LAMA3, PTH2, PLA1A, LALBA, F9, CCL14, CXCL14, WNT3, CEMIP, ARSI, EBI3, PSG5, ADAMTSL2, IL20, WNT5A, WNT2B, SMPD1, WNT6, COL5A2, PDGFC, HSD17B13, LAMB1, IHH, MMP3, PLA2G2A, SFRP2, ITIH1, MFGE8, CCL8, SPARC, EMILIN1, CLU, CHRDL1, SPOCK2, TRH, TGFB2, PGLYRP4, DHH, KLK10, SPINK9, CA11, OLFM1, NPTX2, PTHLH, IL13, PRG2, IBSP, LYZ, KLK5, SIAE, PATE1, PRB1, LAMA2, FIBIN, IFNA8, CCN3, HPSE, PCSK9, COL15A1, GCG, MYDGF, LCN6, C5, TAFA1, LY86, WIF1, STC1, F11, GUCA2A, SAA1, C2CD2, TGFB1, COL24A1, OTOR, LOXL4, PRELP, SAA2, ADAMTS5, BMP4, TFPI2, CST1, VWA8, CXCL11, PF4, CCL15, CALCB, BMP2, ANG, IL22, POSTN, AMY1A, SERPINA9, GPR15LG, IL22RA2, GDF2, OLFM2, SHH, SERPINA6, STATH, C4B, INHA, LRG1, COL5A1, LECT2, OBP2A, CHID1, C6orf58, SFTPA2, F10, OGN, DEFA3, CSN1S1, SFRP4, LTBP2, SPINK6, SST, WFDC2, COL18A1, SPATA6, GDF5, HGFAC, TNN, TSHB, TIMP2, ENAM, C14orf93, EMILIN2, EPO, NDNF, CST7, IL6, LAMC3, ABHD15, SCGB3A1, FGFBP3, HSPG2, KLK6, SRPX2, WNT3A, FAM3A, VWF, NPB, CPB2, LCAT, RBP3, GH2, FGG, AMELX, FSHB, CLEC3A, CCN2, SERPINA3, COL19A1, ANGPT4, RNASE4, EGFL8, CBLN1, ANOS1, ZG16, ADAMTSL5, SPINK7, SERPINC1, VCAN, SERPINE2, P4HB, ADAMTS9, COMP, GDF9, SERPINA10, RNASE7, DSPP, IGFALS, LCN10, CA6, CCL27, WNT11, GNRH1, COL16A1, C1QTNF6, SERPINI1, MMP1, UCN3, SPON1, IL34, C1RL, BGLAP, APOA4, NICOL1, CCL25, MMRN2, DRAXIN, F5, CCL26, KERA, FGFBP1, OPTC, GLIPR1L1, FAM3B, FAM3D, PLA2G12A, NPPB, ERVH48-1, AMH, ODAPH, LTA, TFF1, IGF1, PLA2G3, CHI3L1, SERPINF1, GPX5, PLA2G12B, ITIH4, ACP3, PLA2G10, CST8, PTX3, PGC, SERPINA12, NTN1, COL27A1, C2orf69, SERPINF2, IFI30, AGT, DNASE1, SPP2, CCL1, COLEC11, PRB4, MASP1, GDF3, CCL22, GZMA, VWA2, COL6A2, LHB, IL32, WNT10B, GREM1, THEM6, F12, PDGFRL, PRSS36, PDGFA, DIPK2A, PLA2G2F, DEFB1, DMP1, CFHR3, WNT5B, WNT9B, MMP11, RNASE3, SPX, PIP, APOM, GHRH, GZMM, IGFBP1, C2, PPBP, BPIFA2, C1QC, C1QTNF2, ADAMTS18, FN1, CPN2, SCUBE1, ASPN, PLA2G2D, C3, CCL13, TLL1, CETP, BMP6, CTSB, IFNA13, ZG16B, AEBP1, BMP15, CPB1, PCYOX1L, ODAM, C1QL1, ADAMTS12, AVP, TNFRSF6B, LY6G5B, UTS2, GPHA2, PCSK6, IGFBP5, NXPH3, IL24, SEMA3E, CEACAM16, C1QTNF4, MMP2, TSLP, SCUBE3, GRP, APOA2, VTN, HTN3, IGFBP3, SRGN, KLK14, CFHR1, NGF, FRZB, DEFB103A, CDNF, COL6A5, NBL1, SERPINA5, C8G, CLEC3B, NUCB2, CCN6, KLK8, CMA1, CCL19, COL9A3, CALCA, OXT, SOST, PYY, RLN3, FAM3C, FGB, IFNA21, CCL7, CALR, INSL3, GRN, HP, NTF4, MMP20, HHIPL2, SMPDL3A, CPE, PTH, CRH, DEFA5, MMRN1, APOD, F8, WFIKKN1, SPINT1, TTR, LTBP1, PCSK1N, NOG, NYX, FCN3, MANF, CPAMD8, CXCL9, FCN2, EGFL7, PLA2G15, MLN, CCN4, APOA1, ABHD17B, MUC5AC, SOSTDC1, PRSS33, LAMC2, HPX, CLCF1, PTN, APCS, DKK4, CYTL1, COL7A1, ADAMTS10, COL8A1, SPACA7, CBLIF, SPINK2, ELN, DNASE1L2, LAIR2, CPN1, CLEC18A, PROK1, RNASE8, PRAP1, GIP, NAPSA, IL25, REG4, VIP, REG3A, COL14A1, CXCL10, LOXL2, COL1A2, RLN2, LACRT, VEGFD, SCRG1, DKK1, C17orf67, CRELD2, C1QTNF12, GHRL, SCGB1D4, MATN4, BMP3, FETUB, EDDM3B, IL40, HTRA1, KLK12, C4BPA, CCL11, APOL1, ANGPT1, CCL3, ARTN, INSL5, GNLY, FGF22, MMP13, TAC3, LIPH, CAMP, SBSPON, DEFB121, FGF17, NTF3, GDF6, TAC4, CHI3L2, ADAMTSL3, KLK7, CLEC11A, CCL23, LCN1, FST, LTF, COL3A1, FBN2, FUCA2, CXCL12, SPINK1, SDF2, WNT10A, CCDC70, ORM1, GDF1, APOC2, PRSS57, OLFML1, TNR, GPHB5, AHSG, ANGPTL3, APOF, CER1, FGF7, COL4A3, A2ML1, RSPRY1, MSMB, CELA2A, NPW, STC2, CPQ, PLG, PNLIPRP2, COCH, ADA2, CHGA, MUC20, CST5, FAM20C, IL2, IFNA6, TPSAB1, HAMP, LAMC1, CBLN4, LGI1, CXCL3, MDK, NGRN, EDN1, DMBT1, FBLN1, PNOC, CALU, EDN3, FGF10, DEFB126, CLPSL2, FBLN2, RETN, HTN1, CP, TG, CCL3L1, NID1, CPA6, PODN, OMD, SERPINA4, RS1, FDCSP, SPP1, LCN15, NMB, LAMA5, CFI, GKN2, IFNL3, NODAL, IMPG1, BMPER, LOXL1, GASK1A, SEMG1, LY6G5C, VWA1, BPIFB1, OTOG, MSTN, CXCL5, CREG2, IFNK, ELSPBP1, PROS1, SERPINI2, RNASE9, SPOCK1, SERPINA1, FGF23, RNLS, CCL2, COL4A6, NDP, BRINP3, C1QTNF9, CXCL8, PRB3, LEP, ADAMTS4, DEFA1, KISS1, BMP10, LIPC, LIPI, PENK, ORM2, IL1RN, BLTP2, MIA2, CST4, PRSS2, SPON2, COL9A2, NTS, SFTPD, A2M, PGLYRP1, PRSS27, APOA5, SFRP1, SLPI, IGFBP4, MMP8, IGFBP6, EFEMP1, CSF3, BPIFA1, C18orf54, SLURP1, TF, HTRA3, PF4V1, KNG1, VEGFC, EFEMP2, ITIH3, NELL2, SERPINB2, IFNB1, TFF3, COL4A5, RSPO1, PROC, CFHR2, CHADL, NID2, VGF, CGA, SFTA2, IL17C, VEGFB, ENDOU, MUC6, XCL2, OPRPN, MMP9, F2, HPSE2, DHRS11, COL4A1, RSPO2, SPARCL1, CXCL1, KRTDAP, CHRDL2, COL4A2, MMP12, MBL2, MIA, CCL5, IFNW1, COL9A1, RARRES2, HSD17B11, CSN3, INHBB, NPY, TWSG1, ADIPOQ, CCN1, COL1A1, CTHRC1, PZP, MATN2, NMU, THBS4, CEL, EDN2, SCT, LIF, FOLR3, TNC, TGFBI, CST3, IGFBP2, PRB2, APOE, VWA5B1, GSN, FGF21, SPOCK3, BPIFB6, ARSK, LEAP2, RNASE6, B2M, CCDC134, CLCA1, CST9L, SLIT2, NPPC, RNASET2, WNT1, INHBE, COL11A1, UCN2, IL17A, CTSD, DEFA6, SMR3B, ESM1, SERPING1, ADAMTS7, CRLF1, IL15, CD5L, PLAU, CFP, PRSS3, AGR2, MUC5B, NTN3, CHIT1, IL19, CXCL2, LRCH3, LCN2, MEGF6, CELA1, COL8A2, NRTN, CBLN3, PRR4, CCL4, MFAP4, PNLIP, KLKB1, CXCL6, KLK15, IFNA17, PRF1, CHIA, IL10, GDF11, PLA2G1B, IFNA5, TOR2A, COL6A3, PPY, AMY2A, SCG5, TLL2, CCL17, LAMA1, LILRA3, OSM, PNLIPRP1, ALB, CSN2, MMP10, BCHE, IFNG, LYG2, GC, PTGDS, DEFB127, AOAH, IL5, LTBP3, IGFBP7, LUM, THPO, GGH, KLK4, CFH, LAMA4, SERPINE1, C7, PGF, PMCH, FSTL3, IFNL1, ANGPTL8, IFNA14, IFNA10, ANGPTL7, C4A, KLK3, IL7, TAFA4, COL12A1, WNT7A, PRL, CREG1, ADM, LIPF, A1BG, FGF6, BMP1, LY96, CRP, C1QTNF3, MSMP, AMTN, CSH1, LYPD6, NENF, SPRING1, CST2, CRTAP, P3H1, COL20A1, FGF3, IGF2, IL26, PLA2G7, IL21, C1QTNF1, TIMP1, HHIP, GDNF, NPVF, CCL4L1, IAPP, VEGFA, ANGPTL4, MATN3, AFP, CPA2, PI3, GAS6, SEMG2, HYAL3, FCN1, LBP, IFNA4, DEFB106A, GFOD1, BMP7, IL17F, RSPO3, CPA4, PON3, PDYN, GPLD1, C1QA, BTD, IL11, CPZ, CRTAC1, GAL, MST1, LPL, C4BPB, ABHD17A, PLA2G5, IL27, IL3, PRSS1, FGF5, PRDX4, AZGP1, FGF4, CXCL17, APOB, APOC3, FMOD, TINAGL1, COL2A1, LIPG, CSF2, INS, MFAP5, MMP19, FGA, SFTPB, AFM, NUCB1, MATN1, ABI3BP, WFIKKN2, TAC1, PLA2G2E, SERPINA7, CCL16, OLFM3, NCAN, CFB, CCN5
Column: Table_1.xlsx-Supplementary_Table_1-Unnamed_1
Caption: GSSPs are the 1,110 known SPs derived from Swiss-Prot after a series of filtering (**Supplementary Table 1**)  Click here for additional data file

Paper: PMC6881247
